Source: Rummagene, which extracts columns of genes from supplementary tables. Genes are given as human symbols even where the study used another organism, and not in the table's order.

Genes (6): BAG6, C6orf47, CLIC1, GPANK1, MSH5, PRB3
Column: 41598_2025_85422_MOESM2_ESM.docx-1-code

Paper: PMC11718276
